Paper: PMC7823074 (part 5 of 7)
Gene lists read by software from the paper's tables and supplementary files (Rummagene). Names were converted to human gene symbols, whatever the organism studied; row order is not kept.

Column: ciaa751_suppl_supplementary_table_3.xlsx-Up-reg_in_IH-TB-Gene_Symbol
Caption: response to TB and that this effect is already present in individuals with IH. **Supplementary Table 3**  Click here for additional data file
Genes (2188): ESD, B3GALT4, PADI2, POMP, PNP, PLEKHM2, VRK2, JAK3, UBA7, PSMA6, WDR49, LYZ, SDF2, LMAN2, RNASEL, LYPLA2, FEZ2, MOB1A, RTF2, GM2A, MS4A4E, PRUNE1, IRF9, SRSF9, HLA-B, TXN2, RAP1GAP, DYSF, DPH3, CLU, GADD45B, CD40, MPZ, NKAP, PPP2CA, MXD3, FCER1G, BNIP5, PGLS, IL18, RAB32, HEXB, PSMC2, CREM, H2BC11, COLGALT1, CEL, EPB41L3, MLX, TTC7B, SGIP1, SDHB, POLE4, GPR84, PRR11, MILR1, SUCLG1, PDK3, NPTN, KCNMA1, CRAT, BCDIN3D, CFL1, BAK1, ATF5, ZNF438, PLP2, VSIG4, RALY, MGAT1, LCN2, BNIPL, SAMD4A, JAK2, LAMTOR1, PSMB3, DRC8, HAUS4, HYAL2, ZNF496, SLC25A44, TMEM40, UVRAG, STX17, RNF175, OS9, GPR65, MED11, TPD52L2, H4C8, TUSC2, OPLAH, LILRA5, UQCR11, FOXC1, DSE, CMTM2, CHMP5, MNT, LEMD2, SIGLEC1, PXT1, FNTB, CUEDC2, LGALS3, TXNL1, SRGAP2, NOD2, EIF4G3, PIK3AP1, CLTA, NASP, PLXNB3, TFEC, SHOC1, TOR1AIP1, ATPAF2, ARPC3, MEA1, SLC39A11, ACP5, RALGAPA2, NEURL3, MS4A6A, PGRMC1, PDSS1, IL27, STON2, NPC2, TGFB1I1, AIG1, PPBP, GPANK1, RNF149, NAA38, HSF1, RTN2, RNF185, YWHAE, CFB, MAPK3, MARK3, ARLN, PIM3, GALNS, CATSPER1, SPMIP5, FCAR, CASP7, SKA3, H4C5, MYLK, NFKBIE, ELOB, HNRNPC, WIPI1, HELZ2, CTSS, LOXL3, CD163L1, PANK2, GK3, GNA11, CDK5, LTB4R, HPN, PSTPIP2, DYNLRB1, CTDSPL, TMEM205, COQ2, SAMSN1, AKT1S1, MCTP1, HMBS, ADGRG3, ATP6V1G1, GSTK1, E2F4, VAPA, WWC3, APOBEC3A, RER1, LY6E, KIAA0040, DNPEP, HCAR3, H2AJ, IRF7, DERL2, ATP5F1B, WAS, PRKAG1, ERI1, TRIP4, ICAM1, SLC1A3, HPD, ZNF524, MYL12B, JPT1, ENSA, MYOF, SMTNL1, DTNBP1, WNT4, POLR2J, PLAAT4, LEFTY1, LRRC37A3, TRIB1, IKBKG, KLHL6, NFKBIA, TLDC2, FUCA2, TMUB2, TMEM140, HFE, OASL, CD59, ROGDI, MATCAP1, DEDD, MARCHF2, TGM2, FES, SDSL, IFITM2, NSF, LILRB3, TNIP2, GBA1, HCAR2, NOAZFP, STK32B, CYBB, LMNB1, GP9, VIL1, PPCS, AP3B2, ATP8B4, GMFG, FAM20C, SRBD1, NSL1, SNX12, TTC9C, LGALS8, GCNT1, YWHAH, PARVG, SH3BP2, CEBPB, NIBAN2, PTPN1, NR1I3, AANAT, MR1, DNAJC7, OSCAR, IGFLR1, DCAF11, CEBPD, CLDN9, LAMTOR5, ACSL1, SPHK1, TAFA2, PHC2, BST1, GORASP1, STXBP2, ADM, C5, CWC15, CALHM6, EAPP, SHISA5, AUP1, SLC27A3, CARD16, STX8, FDFT1, TUBA1B, PVALB, NDUFB10, GIMAP2, LITAF, SCCPDH, STYXL1, PRTFDC1, ALAS2, MAPKAPK2, FGR, ANXA3, FAM89A, S100A6, SMOX, P4HA1, NBN, MTMR11, DGLUCY, TMLHE, CALM3, SLC38A5, SOCS1, DDX60L, IER3, UQCRFS1, CSTB, TXNL4A, ABHD8, UBQLN2, METTL22, ARSB, PLAUR, MAD2L2, LAPTM4A, KIFC3, CLEC4E, DHODH, PRCP, PLBD1, FANCA, MS4A4A, KIAA1958, PAQR6, ALOX5AP, H1-2, MTCH2, CDC42, ZDHHC5, IDH1, MICB, PML, SLC6A12, PLOD1, ATP5MJ, PLEKHG6, CYB5R4, THOC7, IL17RC, MPO, PSMD8, SLC25A6, PARP9, GRHPR, SIRPA, HBM, DNAJB12, CLASRP, RAB6B, UBXN6, TRANK1, TMPRSS9, CCDC159, MTG2, HLA-DMA, DESI1, IGSF6, ST3GAL2, TRIM6, ERFE, MMRN1, UBE2D1, FLT3, TYMP, LRRC59, CNGA4, KIAA0930, TMEM91, PTCRA, H2BC17, ANKHD1-EIF4EBP3, PSMA5, DHRS7B, LILRB1, PPP2R5B, CEACAM8, LOXL1, VRK3, CAV2, NACC1, TMEM70, ATP5PD, RALB, SNX1, MLKL, IFIT5, CD300A, MTMR14, PCYT1B, IL12RB1, ACTR1A, DEXI, SPI1, CTSL, GLIPR2, TOR1B, CLEC2B, DCTN3, NFXL1, TNFRSF1A, TRAPPC1, GAS7, PPP1R11, H2AC8, ASPHD2, FAM8A1, CHMP6, MFSD12, GABARAPL2, BATF2, NDUFB5, ROPN1L, CIRSR, MFF, SERTAD3, DYNLT5, GNG5, LMTK2, CHFR, LMO2, EPG5, TMT1B, LRP1, CSRNP1, GAPDH, MED8, ATP1B3, TMED3, ACP2, SERPINB1, SNX3, H3C12, CTSA, SLC35A4, SNX10, ACO1, PPARG, COTL1, ARL11, RNF13, ESRRA, RAB13, PYGM, ITM2B, KIAA0319L, LHFPL2, SH3BGRL, PSME1, C14orf93, CGAS, RAPGEF3, FFAR2, TAP2, DCUN1D3, NPRL3, RIPOR3, NTNG2, NADSYN1, SEC22B, OXTR, MALSU1, CD63, SNX2, PSMC1, RHOG, TADA3, HHEX, NUPR1, CST7, THOC5, SIPA1L2, GAS6, UBTD1, TNFSF13, RAB31, USP18, RHOT1, EGF, APH1A, FAM20A, FAM241A, MNDA, TNNT3, HES6, ATP6V1B2, LYSMD2, GSTO1, SLC71A1, TANK, RNASEK, HMGB3, PLA2G4A, SHROOM1, COPE, TPP1, TDRD9, KPTN, DISC1, NANS, ATF3, SNX21, ANO2, IRF1, PTPN2, NAMPT, DYNLL1, CCR1, CAVIN3, TCIRG1, GLMP, RAB24, C2, FKBP15, GBP2, UBE2E2, EPB41L5, MYL5, CACFD1, RSPH9, PARP11, HES4, TMEM80, LSM10, TSC22D1, STAB1, ELMOD3, RNF24, HPSE, SRPK1, RIPK3, KCNJ15, STX11, RHBDF2, JTB, MED12L, STRAP, OAS2, RSU1, PTPRU, OMA1, SRP14, MPG, GGT1, LARP1, KCTD21, MSRB1, KAT5, PFDN6, MRPL16, PGD, NOL12, MYD88, VWA5A, CLMP, HP, CEACAM3, CD44, ADGRE1, TSPAN4, IFI30, ERLIN1, APC2, TPM3, H3C10, POLR2C, APOL6, MOSPD3, CYB561, COX8A, SLC43A3, PIPOX, GPBAR1, ANXA1, MAPK14, TSHZ3, AGFG1, AKIRIN2, DNASE2, FGD2, GRIN3A, EXOSC4, BSG, SP140, DPYD, HLA-E, IDI1, FAHD1, AMFR, HLA-A, GHITM, RBMS2, ZNF230, GUK1, RRAGA, SLC35B3, CSAD, LAMTOR2, COQ8B, TRIM25, NT5M, RAC2, AP5B1, SAMHD1, CIITA, UBE2L6, CNGB1, CYBC1, MTURN, STX5, OLFML2B, ACRBP, ARRB2, IPPK, KCNH7, SERPINA1, ITGA2B, H1-0, PRELID1, PPM1M, GALM, ZNFX1, ENO1, SZRD1, DHRSX, PRKAR1B, PARL, ITGA7, RNF31, LRRFIP2, CD37, ZBTB17, OST4, SYNGR2, GTPBP2, RAB11A, ST7L, SIGLEC9, MFSD1, CNIH4, PCBP2, CDHR5, P2RX7, TMEM59, NT5C3A, GUCY1A1, SIRT2, TMT1A, DUSP3, H1-6, PRICKLE4, LILRA6, AIF1, FZD2, TNFAIP2, FAM120AOS, FUOM, KREMEN1, EIF4H, GRIN2D, NPLOC4, IFIT3, RTP4, ATP5PF, JAG1, CD74, TCAIM, DYNLT1, MARCO, CDCP1, PARK7, TOR2A, BTK, MRPS11, TBKBP1, CORIN, IFI6, ODAD3, PARP10, ANOS1, STOM, BCL2A1, MMADHC, MSL3, H4C9, TRAPPC12, SLC66A2, AKAP19, GRINA, TAP1, NECTIN2, MVB12A, PHAF1, PRR16, PYCARD, TDRD7, HDAC4, SMARCD3, CHMP1A, VSIR, LRPAP1, KYNU, KLHDC8B, TESK2, MPC1, PHF11, CALD1, EIF5A, YKT6, CMTR1, OSER1, POLR1D, CAPG, FBXO39, PNPLA6, SPTSSA, STK16, DAPP1, SPART, COA6, GNG11, LGALS3BP, SESTD1, PDCD6, SLC35F6, PRKAB1, ANO6, FBXL5, IL15RA, RCN1, COX6A1, SIGLEC16, PRR13, NUCB1, PSMD6, IFNGR2, TFE3, DNAH2, ETFA, JAM3, BPI, PSMB9, C18orf21, FTH1, GDI2, ALOX12, AGPAT3, SMIM5, FRAT2, TGFA, SELL, FBXO6, RERE, SRD5A1, UBAC1, PRRG4, SCAND1, LRRC61, PLEKHO2, ALDH1A1, SNORC, UQCR10, SPG21, RMI2, SLC16A3, STX12, PFDN2, IRAK2, RNF41, DCTN2, SHTN1, WARS1, NRDC, TRAPPC5, PIM2, PARP3, GLTP, FAM111A, AZU1, CTSZ, SLC9A9, FHIP1B, SLC50A1, VPS25, DHRS12, LIMK1, TBCA, TMEM229B, HK3, CD151, BAIAP2L1, AP1M2, SCNM1, P2RY13, SH2B2, MAX, CPVL, NDUFAF1, IRF2, PCSK6, PPP2R3C, DEPP1, IFITM3, RNF130, RFX5, GFUS, LRRC4, PSAP, HCCS, ADAMTS2, CLEC11A, IL15, KCNJ2, TANGO2, TNS3, VPS9D1, PELO, TMEM120A, ABCC4, CAPN1, ARHGAP6, CMPK2, SWI5, CD177, LDHA, UBE2J2, NEU1, CMC2, SCN2B, HPCAL1, ANKRD22, SEPTIN4, CHP1, JKAMP, TMEM141, ABHD12B, DLG4, SUMO1, H2AC6, ITGB5, CYTH4, THEMIS2, MAN2B1, EGFL7, IL31RA, C1GALT1C1, S100A8, NMI, BEX3, TNFRSF10D, CD36, NUDT18, PSME3IP1, FDPS, HS1BP3, CSF3R, MICALL1, VTA1, TRIM27, SQOR, USP25, CUX1, TLR5, LPCAT3, MAN2A2, CLEC4D, ANXA2, PARVB, MAPRE1, TLR2, SYS1, ACTR10, LGALS1, DNAJC4, TM2D2, AHSP, METTL9, PLAC8, MAPKAPK3, CSTA, CCND3, IDO1, H2BC21, TMSB10, PRDX1, HLA-DPB1, RAB12, HSPB1, MSRB2, H2BC9, MYPOP, GABARAP, FLCN, MGST2, MRPL34, PRPS2, MYBPC3, H2BC5, PGK1, TREML1, LRP10, OMG, SRA1, PHF23, CDKN2D, WASHC3, ADCY3, KARS1, PSMB1, PTK2B, ALDH1A2, PSMB6, PPP1R21, PFKFB3, LY86, GUCD1, BTN3A3, H2BC18, TMEM234, C2orf68, CDS2, NKIRAS2, UNC5A, PNKD, KCND1, GALC, WDR83OS, SOD2, NETO2, WSB2, RHOC, PLEK, TMEM176B, MICA, CLIC1, SLC9A8, SLC66A3, MAP1A, KATNIP, CYB561D2, PDCD1LG2, CTSB, CARS2, NAPA, FLOT1, NFYC, AIM2, IGHMBP2, HNRNPLL, TIMMDC1, SMIM30, EMID1, EHBP1L1, CD48, AFMID, OR52K1, ITFG1, CXCL16, CASP10, B4GALT5, TK2, DAB2, HSD3B7, RABAC1, TNNT1, ARL2, EMC3, MRPS18A, C1QA, TNFSF13B, COPS7A, C14orf119, LIPM, TIGAR, CDIPT, LAMP3, CANT1, DDX60, SLC7A7, ACSL3, SYP, GPR141, PRDX3, NR1H3, EPB41L4B, GDF15, CSF2RB, FAM151B, HOMER3, RBM23, RHOBTB1, NARF, SIRT7, NFE2L2, SRP19, ZDHHC12, XK, ACER3, CTSC, GRB2, IL1RN, FAM114A1, PRSS27, PLGRKT, HEBP1, CCDC69, C3AR1, ERMAP, YPEL4, GRAMD1A, CTTN, CST3, PHTF1, CRISP3, AGTRAP, SRGAP1, TRIM21, PLEKHO1, JUNB, GMPR, UNC93B1, TRAPPC3, UBE2L3, SCAMP4, SOCS3, MARVELD1, SMIM10, ZBED11, CEP162, SELPLG, KCMF1, WSB1, CD300C, CEACAM1, CHGA, AP2S1, SH3BGRL2, YIF1B, METTL25B, LAT2, LHFPL6, JAML, ELMO2, PTGFR, ZMYND15, TMEM121B, C1QB, GTF3C6, CIMAP1B, CYBA, TWF2, DEFA4, CREG1, MITF, CD86, STN1, MCTS1, SHARPIN, POLDIP3, TMEM11, RNF146, ALOX5, SCARF1, CTIF, CCDC28A, CASZ1, VSIG10L, LRRC27, FRAT1, KPNB1, MSR1, FERMT3, H3-5, SNX17, STX4, ASPRV1, RUSC2, UBE2D3, PF4, CYREN, MPST, GPD2, UBA3, XAF1, LIF, CLTCL1, TRPM2, HLX, IFNGR1, SF3B6, SERTAD1, AP1S1, EFNA4, GBGT1, APOL4, ADAM9, ELOVL1, UBE2F, MTHFD2L, GYPC, RTRAF, EDEM2, SP110, SNX20, MFSD2A, NUDT16, SH3TC2, PSMB8, SEC61B, ADAM15, CASP5, C1orf162, TLR8, SYT15, MRPL44, SPINT2, UBE2M, STIMATE, PF4V1, TBPL1, ZNF385A, VSIG2, GALNT3, SNRPB2, PFKFB4, ZBTB22, COL17A1, LRG1, OSTF1, RNF181, CAPZA1, SELENON, BTF3, CALCOCO2, SIRPD, H3C4, EIF4E3, SLC40A1, ANXA5, CNDP2, NUB1, SOWAHD, IL1B, RNF135, HLA-DRB5, IFIT2, WASF1, RFXANK, TMEM158, FAS, NRN1, CASP1, IGBP1, CNN1, KLF1, INPPL1, HNRNPH2, HEPACAM2, CXCL10, RNF208, CAMP, TMEM62, SECTM1, SLC8A3, MYL6B, SLC35A5, VAV1, TIPRL, TICAM1, USP3, CCL25, DMAC2, GNB2, MGAT4B, P2RY14, PSMB4, ALDH3B1, ACSS2, FBXW5, B3GNT8, S100A11, DHRS9, PLPBP, SLC37A1, STX10, FPR2, BLVRA, HLA-DMB, OAS3, RUFY4, GUCY1B1, CCR2, SNAPIN, TPI1, FKBPL, ZC3HAV1L, BCL3, RCVRN, SLAMF7, ARMH1, H4C12, FCGR2A, GALNT14, ZBP1, CHPF2, DRC4, GYG1, FRMD3, GSR, MAP2K6, C1orf226, SERPINE1, EWSR1, TRPV4, CLEC5A, FGL2, MARCHF1, CHCHD5, CCDC71L, STAMBP, CORO1B, OAS1, FTL, ARF5, CYB5R3, ZMAT2, TSPO, TCTA, FKBP1A, E2F1, TCN1, ZFP36, MAFA, DUSP1, ARHGAP23, CRADD, VAMP5, PSMG2, HSD17B11, CACNA1E, EFEMP2, CHRNA2, GLB1, NFE2, GRAMD1B, TNFRSF14, ZNF787, TIMM10, RAB1A, ETV6, STAT2, GABBR1, MTF1, TMEM33, CIAO2B, IL18RAP, H2AC13, TSC22D4, C1QC, KCNQ1, CES2, BTN2A2, ZNF394, MANBAL, CD38, NDUFB3, OR2B6, JMJD6, TMEM268, DAD1, C5orf15, PPT1, LST1, LRRC25, ELANE, EIF4EBP1, TSEN34, EMC9, TP53I3, MAST1, MDK, C1GALT1, CMTM3, CD14, OSM, ZDHHC7, AFF1, DDIAS, MCMBP, ST3GAL4, AGPAT2, GLA, IFI44L, RIPK2, SLFN12, RNF114, ELF4, HSBP1, KCNE3, ZC3H3, TBK1, YIPF1, IL4R, CTSD, ISG20, SLC24A4, COPB2, MMD, ATP6V0D1, PTK2, ATP1B2, LYPD5, ACOD1, MOB3C, OLFM4, SUCNR1, CHMP2B, NHLH1, EXOC1, ITGB2, TSPAN33, MGLL, BBLN, SAT1, NICOL1, DENND1A, TRPM4, SLC25A34, DUSP23, PDE6D, FSTL4, HGF, RRAGD, ABCD1, SLC25A11, PEF1, IL10RB, ACVRL1, SIL1, GASK1B, G0S2, CLMN, SLC22A4, PFKFB2, SLITRK4, GRB10, RNASE2, SCPEP1, AQP9, S100A12, MIA3, ZNF385D, CD274, BTN3A1, GALNT2, LIMK2, NFKBIZ, ACOT7, ATF6, VCAN, CC2D2A, CMTM5, ACOT8, SIRT6, NSUN3, CD55, CD163, F13A1, NDUFB6, FXYD6, SCARB2, NECAP2, TMEM119, HBQ1, KCNE1, RAB39A, ABCC3, TCN2, SPIDR, SHKBP1, SPX, HAAO, AOAH, CXCL3, SIPA1L1, TMEM167A, RETN, DRD4, FERRY3, ACAA1, PSENEN, TSG101, COX5B, MAP3K11, MVP, CADM4, TTC1, RUFY1, MLLT1, IFNAR2, PLSCR1, GIMAP8, GET3, EVI2B, GK, SPOCD1, SLC67A1, TMEM255B, EIF1B, ANKRD9, IFI27L2, H2BC12, GFI1B, NGFR, FUT4, IFI27, PCBD1, PGAM1, DRAM1, HTATIP2, PRAM1, TENT5A, C19orf38, TPMT, NUBP1, HOMER2, LY6G6C, ZNF672, FBXL19, BCL6, DDAH2, SMG5, STARD10, SLC68A1, BORCS8, LTBP1, TMEM179B, CLPTM1, GIMAP4, CKLF, CPQ, GPX1, MICU1, RAB20, UBAP1, HMOX1, TRAFD1, LEPROT, ESAM, SLC61A1, COMMD5, CETP, MTX1, MARCHF3, CASP4, PKM, SRC, CD209, ME2, ZDHHC2, BMX, BLZF1, BRK1, ADAP1, EPSTI1, HAVCR2, NFAM1, MYL9, LDLR, HEXD, APOL2, IL18R1, MPC2, RIN1, RSAD2, NMNAT1, SNTB1, SPTLC2, LYPLA1, RGS19, FAM110B, GPR42, ACSL5, GAS2L1, CA12, DZIP1L, TBC1D8, NIPAL1, NOL3, THAP8, NIT1, OPRL1, NIPSNAP3A, VDAC3, H2AC11, RILP, PLXNB2, PARP14, UGCG, ITGAM, IRAK3, HLA-DRB1, MAP3K8, TAPBP, ZNF341, TYROBP, SRGN, SPATA1, N4BP2L1, KLHDC7B, CHST8, MPP3, DECR1, NCF4, PDLIM1, BRI3, IFIH1, APBB3, TNFAIP6, MAP2K2, PEAR1, DNTTIP1, AK4, AKR1A1, ORMDL2, RPS6KC1, ARPC1B, DERA, TMEM115, LENG9, OTOF, TIPE2, FIG4, BLOC1S1, ZC3H12A, HLA-DPA1, ATP6V0E1, SLC2A3, ASH2L, FOSL1, DDO, UBE2A, MAFB, SAMD9, MT1E, SELENOF, LILRB2, H4C4, CD1D, LONRF3, SBNO2, DNAH17, CFAP276, FPR1, IFI16, MAD2L1BP, CFAP126, SERPING1, COASY, LTA4H, PRKCD, MYL12A, SPATA2L, XRN1, PLTP, SPATC1, FFAR3, KXD1, AOC1, SLC39A1, TOR3A, RAB1B, LY96, UBAC2, RBCK1, BIN3, CRYM, MMP8, QPCT, SNAP29, NCF2, EHD3, SMCO4, ATP5MG, TFDP1, ADAMTSL4, SNX27, CMBL, TMEM219, KCTD2, YIPF3, RGL4, GBP4, IGF2BP3, EMILIN2, ARL8B, CHPT1, CDC42BPA, CLDN7, KCNMB1, DEGS1, ATXN7L3, USF1, IRAK4, HM13, ACTA2, SELP, NR1H2, ADRA2A, MAT2B, SCO2, ACHE, SEZ6, KCNK13, ST14, ATP6V1D, ANKRD13A, DHX58, TRIM38, CARS1, CCRL2, MYL6, GOLPH3L, EIF1, SCYL3, PRDX6, SLC25A28, TTYH3, VPS45, PTGIR, TIFA, LYRM1, PCK2, CCNA1, EXOC3L1, SLC2A6, PLA2G4C, TPM1, UBL4A, CD33, ADA2, STAT5A, TSPAN17, NDUFA1, TPST2, PEAK3, SYF2, SIAE, IFI44, PHF21A, SDHAF3, BLVRB, PPP4C, PPP1R3B, ARID5A, ISCA2, SLC49A3, ISG15, BAZ1A, SPATS2L, MAP1LC3B, ZC3H10, GLRX, RELB, TOR1A, SAMD14, TSPAN9, ZNHIT1, GBP5, PARP12, ASGR2, GNA15, KCTD3, CLCN5, ADAP2, VAMP8, MACROH2A2, ANXA4, SSU72, SIGLEC15, RAB5C, CFP, ZBTB47, TBC1D2, TRIM69, BCL2L2, SORT1, SLC35E4, FGF13, BATF, DOK1, TMEM60, ERICH1, LCP2, VEGFC, REEP4, GPR161, PTPA, ARL8A, FLVCR2, ZMAT5, MITD1, ADPRH, ARHGAP27, GMPR2, SPCS1, ZNF684, RPS6KA4, APOL3, SPDYC, TNIP1, ALDOA, P2RX1, CYFIP1, RELT, PTTG1IP, VNN1, STARD3, UBE2S, ATP5F1E, CTDNEP1, CLEC1B, LTF, DCAF10, STAT3, ORAI3, JOSD2, MAP3K20, TXNL4B, ASGR1, MCEMP1, ITPRIP, NCF1, FUT7, PPP1R7, HDGF, OAF, ETV7, SMPDL3A, TMEM51, MED18, NECAP1, CLEC1A, GRN, DAP, ATG3, SLC71A2, BCKDK, TMEM79, GTF2A2, NEDD8, PLOD2, XKR7, KIF1B, BECN1, HSD17B4, CASP9, SNF8, VIPAS39, OR52K2, NLRC4, GPR108, CCDC68, DUSP18, NMNAT3, ARPC2, GNPTG, MFAP1, LRMDA, SAP30, GBP3, H4C3, SLC12A8, TLR1, KLHDC8A, SCIMP, RENBP, DNAJC5, CYB5R1, NAIP, HBD, TFG, S100A10, ATOX1, RAB34, LTAP1, FADS1, ARPC1A, ZNF277, GPR27, PCP4L1, ABLIM3, TMEM150B, PCMT1, MGST3, FLOT2, FCGR1A, MACROH2A1, FAM32A, TRIM56, PTPRN, TIMM17B, FCN1, ZNF784, TMEM144, LAP3, PIP5K1A, YBX1, SFT2D1, ZDHHC19, TUBA8, MMP1, TRIM5, STOML1, GSTM5, CCDC22, SH3GLB1, RAB8A, RPP25L, TGFB1, UAP1L1, STAC3, POLB, UPP1, CCDC30, PSMB10, HORMAD1, FURIN, SURF1, TMEM176A, USB1, GTPBP1, PROS1, NHLRC3, C3orf38, GADD45A, LGALS9, PUS3, RFNG, CD99L2, CCDC71, EPN1, CFAP97D1, ERP44, WDR13, HLA-DRA, ARPC4, DNASE1L1, FRMD4B, ATP6V1E1, BEND7, GNPDA1, HCK, CTNNAL1, CHMP2A, HMGCL, FOLR2, SAP30L, TRIM7, GNS, SLC51A, RFTN2, VASP, PLA2G15, IFNAR1, TKT, TPM4, EFHD2, SPARC, TMEM106A, TXNDC12, B9D2, ARHGEF10L, RRAS, PTGES3, POMGNT2, SNRNP35, DNAJC1, HTRA2, AIFM3, BUD31, FCGR2C, SAT2, NFKB2, CLEC4A, TM9SF2, ALAS1, GSDMD, NDUFB1, CAP1, H3-3B, AQP1, MAFG, TMEM165, POLR2E, PTMS, PATL1, GLE1, LAMP1, GTF2B, NDUFS2, SF3B5, TXN, SMTN, GCA, FAH, SMIM1, HLA-F, PTGS1, PRTN3, RAB5IF, TAF12, CCDC149, SLC26A8, PSMB5, GPER1, LPCAT2, CDC42EP4, ACVR1B, RASSF4, APOL1, DTX3L, KLHL35, EIF2AK2, LYL1, CDKN1A, TMEM208, CBR1, MPP1, PSME2, CYRIB, SETD7, ZNF200, WDFY1, NBEAL2, DHDH, GPR146, MPZL2, HLA-C, VTI1B, IFI35, SDC3, MAOB, FZD5, LILRB4, RAB10, HADHB, ATP6V1F, MIIP, DRAM2, LACTB, KDELR1, ZFAND3, KIAA2013, PSMB2, RNF213, HSPA6, PRKAR2B, S1PR3, SEC11A, LSM6, NRG1, TOM1, ATG7, MRPL23, PIGV, PLB1, C1QTNF12, ITPKC, TAX1BP3, TAPBPL, CREB5, GPSM3, SLC22A16, NAGA, TSSC4, C12orf76, MUC1, RGS10, ATP5MF, TMEM50A, ASAP2, SERPINB6, TCF7L1, TBC1D2B, CCDC97, ARPC5, SERP1, GMNN, ZNF213, BST2, NAGK, DNAJA4, DNAJA1, HOXA9, COMMD9, WDR45, AURKAIP1, STK3, MGST1, DBNL, C1orf198, TNFSF10, TMEM38A, SLC2A14, GBP1, APCDD1, MBD2, RAB43, WBP2, XPNPEP1, EDNRB, B2M, NRM, CARD6, LY6G6F, P2RX4, PBX1, SEPTIN5, RFC2, NOP10, PLD3, CPED1, TFPI, TRAF7, MPIG6B, NHSL3, KCTD12, ACOT9, ALPK1, FZD1, NRGN, FSTL3, USP30, IHO1, ZNF20, TIMP1, IFITM1, SRP54, RNF217, SUPT4H1, P2RY12, SAMD9L, KIF1C, GRIN3B, ATP6V1C1, TBXA2R, ZNF467, IGFBP7, CHSY1, PGLYRP1, SLAMF8, VPS26C, COL10A1, ADPGK, TMED9, RGS3, ARF4, EXOC3L4, CDH23, GRIPAP1, PILRA, HGS, SPPL2A, SNX11, RILPL2, DHRS13, SP100, RTCA, DEFA3, CD300E, RTN4, ATP6V0B, MTHFD2, ZDHHC3, ELOVL7, NDUFAF3, PYGL, MAF1, MOV10, LAIR1, NABP1, RUBCN, SDHC, PTGR1, MUL1, NCKAP1L, AGPAT1, TBL2, SLC46A2, LTBR, EHD1, PHETA2, ZBTB7B, NOD1, CFDP1, RIGI, NFIL3, DOCK4, SPTLC1, PLIN3, SEPHS2, ITGB3, PRSS50, MPDU1, COPS5, PDGFA, ITPRIPL2, RCBTB2, ZFTRAF1, GCH1, GADD45G, NEXN, VAMP3, TMC4, LCP1, RAB4B, LDAF1, MARCHF5, UGP2, SERF2, NKIRAS1, INSL3, TAF10, TMEM86B, STMP1, GBP6, PGS1, ZDHHC18, SLC25A22, ZFYVE26, KCNE5, LIPA, TSLIG1, STAT1, CRTAP, NLRC5, AQP10, GP6, CPT2, RIN2, BAMBI, OGFR, SIAH2, GPR137, TINF2, TMEM127, RAB35, ATP6V0A1, DRAP1, CD300LF, TOR4A, SCN1B, NCAPH2, SCO1, PPP1R3D, ARF1, SNW1, SH3BGRL3, MS4A7, PSMA4, S100A9, SAP18, NCSTN, CDK5RAP2, NADK, LIPH, CCNDBP1, EMC7, NAIF1, CINP, OAT, IRF5, GALK1, ABCA7, CNIH1, TRIM22, TLR7, KLF4, CD53, CUL1, ENDOD1, BMAL2, MT2A
